Paper: PMC12808846
Gene lists read by software from the paper's tables and supplementary files (Rummagene). Names were converted to human gene symbols, whatever the organism studied; row order is not kept.

Column: baaf091.nxml-Table_2-Gene
Genes (44): CLU, ALB, IGLL5, H4C1, AZGP1, DMBT1, LTF, SCGB2A1, EEF1A2, S100A9, KRT13, GSTP1, SMR3B, SMR3A, HSPB1, KRT5, JCHAIN, CST4, H2AC4, GAPDH, LCN2, CST1, PIP, LYZ, S100A8, TGM2, OPRPN, LCN1, ACTA1, LACRT, PRR4, ACTB, ANXA1, PIGR, TF, KRT1, SLPI, KRT19, KRT4, ENO1, PRDX1, PRDX5, ACTBL2, SCGB1D1
